Gene lists read by software from the paper's tables and supplementary files (Rummagene). Names were converted to human gene symbols, whatever the organism studied; row order is not kept.

Genes (6): MUS81, ATM, BRCA2, RAD51D, BRCA1, PALB2
Column: cancers-12-02816.nxml--HR_gGenes

Genes (5): MSH6, PMS2, MSH3, MLH1, MLH3
Column: cancers-12-02816.nxml--MMR_Genes

Paper: PMC7650681
